Paper: PMC6646700
Source: Rummagene, which extracts columns of genes from supplementary tables. Genes are given as human symbols even where the study used another organism, and not in the table's order.

Column: SCT3-8-858-s001.docx-1-Gene
Caption: at 37°C with labeled Alexa Fluor secondary antibodies, as listed in Supporting Information Table **S1**  Table S1 Antibodies list. Table S2. Primer sequences list. Supplementary Figure 1. Transmission electron microscopy of decellularised (A) and 7d recellularised ECM (B). For each sample are showed longitudinal and transversal sections. f: fiber; e: extracellular matrix; c: cell. Black arrow: empty space left by the cell. Supplementary Figure 2. Decellularised hemi‐diaphragm after Evans Blue dye injection with 33G needle Hamilton syringe. Right: enlargement of the gray box on the left. This pilot experiment demonstrated the efficiency of the injection method. Arrows: injection sites. Supplementary Figure 3. Representative immunofluorescence images of control samples (unseeded). On the top left image, the staining for Laminin (green) and DAPI (blue) shows the absence of cells on unseeded diaphragms, as expected. On the bottom left image, the staining for Fibronectin (red) shows a small amount of this structural protein in the unseeded samples. Immunofluorescence images for recellularised samples after 4 and 12 days (images on the right) show Laminin (green); KI67, PAX7, MYF5 and ACTA (red); nuclei with DAPI (blue). All scale bars: 100 μm. Supplementary Figure 4. Representative immunofluorescence images of recellularised diaphragms after 4, 7 and 12 days of culture. These scaffolds were stored for 2 months in liquid nitrogen (2mLN) before recellularisation, demonstrating that this long term storing method did not affect recellularisation efficiency. Laminin (green) and nuclei counterstained with DAPI (blue). Scale bar: 100 μm. Supplementary Figure 5. Representative immunofluorescence images showning embryonic myosin (MyH3), Desmin (Des) and Dystrophin expressed by the cells cultured in the construct 21 days after recellularization. Once damaged with Ctx, PAX7+ cells increased in number by 3 folds 5 days after injury. Arrow heads: PAX7+ cells. Scale bars = 100 μm  Click here for additional data file
Genes (6): PAX7 MYH6 B2M LAMA1 MYF5 MYOD1
